Paper: PMC9486038
Source: Rummagene, which extracts columns of genes from supplementary tables. Genes are given as human symbols even where the study used another organism, and not in the table's order.

Column: main.nxml--Gene
Caption: genes (LDLR, FANCA, NHS, SHROOM4, EDNRB, COL9A1, CNGB3, and ATP6V0A1) exhibited strong confidence levels (**Table 2**)  The number of variants in eight SCGs and the results of rare-variant collapsing analysesPLDLRNHSSHROOM4FANCAEDNRBCOL9A1CNGB3ATP6V0A2
Genes (9): ATP6V0A2 CNGB3 COL9A1 EDNRB FANCA LDLR NHS OCA2 SHROOM4

Column: mmc1.docx-2-Gene
Caption: Supplementary data 1
Genes (55): AGTR1 AIPL1 ATP6V0A2 ATXN3 C1S CDHR1 CHRNA2 CNGB3 COL9A1 CUBN DCHS2 DDR2 DEAF1 DNAAF3 EDNRB EYA4 FANCA FOXL2 GP6 GPHN HFE HTT INPP5E KISS1R LDLR LOXHD1 LRRK1 MLYCD MUTYH NEK1 NHS PCCB PDE6A PROKR2 PRX PSAP RELN ROBO2 SH2B3 SHROOM4 SLC11A2 SLC1A3 SLX4 SMAD6 SMARCAL1 SNIP1 SUOX TBP TCIRG1 TG TJP2 TRIOBP VANGL1 VPS13B WDR72

Column: mmc1.docx-4-Gene; mmc1.docx-5-Gene
Caption: Supplementary data 1
Genes (7): ATP6V0A2 CNGB3 EDNRB FANCA LDLR NHS SHROOM4
